Paper: PMC3988072
Source: Rummagene, which extracts columns of genes from supplementary tables. Genes are given as human symbols even where the study used another organism, and not in the table's order.

Column: pone.0094328.s001.docx-0-Symbol
Caption: then combined and the redundant gene symbols were removed, to finally obtain 124 genes (**Table S1**)  List of genes extracted from Polysearch and CADgene database that are associated with inflammation. Relevancy score has been provided for all the genes selected from Polysearch. Other genes have been selected from CADgene database.(DOCX)  Click here for additional data file
Genes (57): ARL15, FCGR2A, CXCL12, IL1B, AGT, IL1RAP, CCR5, HSPA2, CSF1, ALOX5, ABRA, HMOX1, IL21, IL18, CCL2, CD93, PTPRC, ABCB1, ICAM1, HLA-B, IFNG, BDKRB2, ANGPT2, CASP3, ALOX15, AATF, ESR1, ELANE, CCR2, HMGB1, IL12B, IL17A, ALOX5AP, CX3CR1, CXCL16, CFH, IL10, CHI3L1, ADIPOR2, HIF1A, CCL11, IL4, ADIPOQ, FN1, IL6, CRP, CD14, CD74, CCL5, CASP1, ADAM17, CNR1, IL1A, FAM89A, CD47, ANGPT1, IL1R1

Column: pone.0094328.s001.docx-0-Symbol_1
Genes (57): NR4A2, S100A12, PTGS2, NAMPT, SIRT1, PON1, KLF2, IRF5, SPP1, TRPV4, PTGER2, IL1RN, TGFB1, S100B, NR1H3, NOD1, PPARG, TERT, PDE4D, TNFRSF1A, KLK3, SOD1, VCAM1, TLR4, TNFSF11, IL5, MBL2, TSLP, TNFAIP3, SIGIRR, VEGFA, RETN, NFKBIL1, NOD2, LEP, TNF, LGALS3, SFTPD, LGALS2, MPO, LTA4H, MBD2, TNFRSF1B, TNFAIP2, PTX3, TNFRSF11B, CXCL8, S100A8, SELENOS, TNFRSF4, MIF, PSMA6, NFKB1, LTA, PLA2G10, TNFAIP8, SP1

Column: pone.0094328.s002.docx-0-Gene
Caption: the PrimerBank [27] and verified using BLAST search. The primer sequences are listed in **Table S2**  Oligonucleotides used for SYBR Green RT-qPCR. Primers were selected from PrimerBank and the respective IDs have been provided.(DOCX)  Click here for additional data file
Genes (5): VEGFA, JUN, STAT3, IL6, PTGS2

Column: pone.0094328.s004.docx-0-Unnamed_0
Caption: with each other as well as with the transcriptional regulators (r = 0.24–0.78; p<0.05) (**Table S4**)  Representation of correlation matrix for expression of candidate inflammatory genes. Pearson's correlation between the transcriptome is displayed in a color gradient of red to green, where red indicates high correlation and green indicates least correlation. Range of red to orange color indicates positive correlation. * indicates p<0.05; correlation coefficient range was 0.249 to 0.79.(DOCX)  Click here for additional data file
Genes (8): TNF, NFKB1, STAT3, PTGS2, JUN, IL6, IL1B, VEGFA
